Paper: PMC11357930
Gene lists read by software from the paper's tables and supplementary files (Rummagene). Names were converted to human gene symbols, whatever the organism studied; row order is not kept.

Column: Table1.xlsx-Supplementary_table_1-Unnamed_0
Genes (1405): A2M ABCC3 ABCD1 ABHD15 ABI3 ACAP1 ACP3 ACP5 ACTB ACTG1 ACTL6A ACTR3 ADA2 ADAM12 ADAM28 ADAM9 ADAMDEC1 ADAMTSL4 ADAP2 ADGRE1 ADGRE2 ADORA3 ADPGK ADPRH ADPRS AGTRAP AIDA AIF1 AK2 AKR1A1 AKR1B1 ALDH3B1 ALG14 ALG2 ALG3 ALOX5 ALOX5AP ALPK1 ANG ANGPT2 ANKRD22 ANO6 ANTXR2 ANXA1 ANXA2 ANXA5 AOAH APBB1IP APEX2 APH1A APOBEC3C APOBEC3D APOBEC3F APOBEC3G APOBEC3H APOBR APOC1 APOC2 APOL1 APOL4 APOL6 ARAF ARF4 ARFIP1 ARHGAP15 ARHGAP18 ARHGAP25 ARHGAP27 ARHGAP30 ARHGAP4 ARHGAP45 ARHGAP9 ARHGDIB ARID5A ARL11 ARPC1B ARPC2 ARPC3 ARPC4 ARPC5 ARRB2 ASB9 ASCL2 ASGR2 ATF3 ATF5 ATG4A ATP6V0E1 ATP6V1C2 ATP8B3 ATP8B4 ATRAID B2M B3GNT5 B4GALT1 BACE2 BAK1 BATF BATF3 BAX BCAS4 BCKDK BCL10 BCL2A1 BCL2L12 BCL3 BIN2 BLOC1S5 BRI3 BST1 BST2 BTG3 BTK BTN2A2 BZW1 C11orf24 C14orf119 C16orf54 C19orf38 C1GALT1C1 C1QA C1QB C1QC C1R C1RL C1S C1orf162 C1orf54 C2 C3 C3AR1 C3orf38 C5AR1 C5orf15 C8orf76 CA3 CABP4 CACNA2D4 CALHM2 CALHM6 CALR CALU CANT1 CAP1 CAPG CAPZA1 CAPZB CARD16 CARD6 CARD9 CASP1 CASP10 CASP4 CASP5 CASP6 CASP7 CASP8 CAST CATSPER1 CAV1 CAVIN1 CCDC71 CCL2 CCL20 CCL5 CCL7 CCR1 CCR2 CCR3 CCR4 CCR5 CCR7 CCRL2 CD14 CD151 CD163 CD164 CD180 CD1D CD2 CD200R1 CD226 CD248 CD276 CD28 CD300A CD300C CD300LB CD300LF CD302 CD33 CD37 CD3D CD3E CD3G CD4 CD40 CD44 CD48 CD52 CD53 CD58 CD63 CD68 CD69 CD7 CD70 CD72 CD74 CD79B CD80 CD84 CD86 CD93 CD96 CD99 CDC42 CDCP1 CDK2 CEACAM21 CEACAM4 CEBPA CEBPB CEBPD CEP55 CEPT1 CERS2 CFB CFD CFI CFLAR CGAS CHEK2 CHI3L1 CHI3L2 CHRNA9 CHST14 CIAO2A CIITA CIMAP1B CISH CKLF CKM CLCF1 CLDN23 CLDN7 CLEC10A CLEC12A CLEC18B CLEC2B CLEC4A CLEC5A CLEC7A CLIC1 CLIC2 CLIC4 CLP1 CMTM3 CMTM6 CMTM7 CNIH4 CNN3 CNOT11 CNPY3 CNPY4 COL15A1 COL1A1 COL1A2 COL3A1 COL4A1 COL4A2 COL6A2 COL6A3 COL8A2 COLGALT1 COMMD1 COPZ2 COQ2 CORO1A CORO1B COTL1 COXFA4L3 CP CPM CPQ CPVL CREG1 CRLF3 CSF1R CSF2RB CSF3R CST7 CSTA CSTB CTBS CTNNA1 CTSA CTSB CTSC CTSD CTSL CTSS CTSW CTSZ CXCL10 CXCL11 CXCL16 CXCL9 CXCR2 CXCR3 CXCR4 CXCR6 CYB561A3 CYB561D2 CYB5R4 CYBA CYBB CYBC1 CYFIP1 CYP19A1 CYP2S1 CYREN CYRIB CYTH4 CYTIP CYTL1 DAB2 DAP DAP3 DAPP1 DBNL DDB2 DDOST DDX47 DDX60L DEF6 DEGS1 DENND1C DENND2D DENND3 DEPP1 DERL2 DHRS3 DHRSX DNAAF5 DNASE1L1 DNASE2 DNPEP DOCK2 DOCK8 DOK1 DOK2 DOK3 DPAGT1 DPEP2 DPH3 DPY19L1 DPYD DRAM2 DSC2 DSE DTX2 DTX3L DTYMK DUSP23 DYNLT1 DYRK3 EBI3 ECM2 ECSCR EDEM2 EFEMP1 EFNA4 EHD4 EIF3I EIF5AL1 ELF4 EMB EMILIN1 EMILIN2 EMP1 EMP3 ENG ENPEP ENY2 EPHX3 EPSTI1 ERGIC1 ERGIC3 ERI1 ERMAP ERP27 ERP44 ESM1 ESYT1 ETHE1 ETV6 EVA1B EVA1C EVI2B EXOC3L2 EXT2 F11R F13A1 FAAP24 FADD FAH FAM111A FAM114A1 FAM114A2 FAM177B FAM20A FAM20C FAM3B FAS FASLG FBLIM1 FBP1 FBXO4 FCER1G FCGBP FCGR1A FCGR2A FCGR2B FCGR2C FCGR3A FCGRT FCMR FCRL6 FERMT3 FES FGD2 FGL2 FGR FHL3 FHOD1 FILIP1L FIRRM FLI1 FLII FLNA FN1 FNDC3B FOSL1 FPGT FPR1 FPR2 FPR3 FRMD8 FRRS1 FSTL1 FTL FUCA1 FUCA2 FUOM FXYD5 FYB1 GAA GAB3 GADD45A GAL3ST4 GALM GALNT2 GALNT5 GAPT GBE1 GBGT1 GBP1 GBP2 GBP5 GCSAM GDF15 GFI1 GGCX GIMAP2 GIMAP4 GIMAP6 GLA GLB1 GLB1L GLIPR1 GLMP GLRX GMFG GMIP GMPPA GNA15 GNAI2 GNAI3 GNG10 GNG12 GNG5 GNGT2 GNLY GNPDA1 GNS GPBAR1 GPN1 GPN3 GPNMB GPR132 GPR141 GPR160 GPR171 GPR18 GPR183 GPR34 GPR65 GPR82 GPR84 GPRC5A GPSM3 GPX1 GPX7 GPX8 GRAP GRN GSDMA GSDMD GSTK1 GTF2E2 GUSB GYPC GZMA GZMH GZMK H2BC12 HAAO HACD4 HAMP HAT1 HAUS1 HAVCR2 HCK HCLS1 HCST HDAC1 HDAC3 HEBP2 HEXA HEXB HFE HGF HHEX HILPDA HK2 HK3 HLA-DOB HLX HM13 HMGCL HMGN2 HMGN4 HMOX1 HNRNPF HOXA1 HOXA4 HOXB2 HOXB7 HOXC4 HPD HPGDS HPS3 HPSE HSD3B7 HSH2D HSPA5 HSPA6 HSPB1 HSPBAP1 HSPG2 HTRA4 HYAL2 IBSP ICAM1 ICAM3 ICOS IDO1 IFI16 IFI30 IFI35 IFI44 IFITM2 IFITM3 IFNAR2 IFNGR2 IFRD2 IFT20 IGFBP4 IGFBP7 IGFLR1 IGSF6 IKBIP IKBKE IKZF1 IL10 IL10RA IL10RB IL12RB1 IL13RA1 IL15 IL15RA IL16 IL18 IL18BP IL1R2 IL1RN IL27 IL2RA IL2RB IL2RG IL4I1 IL4R IL6 IL7 IL7R ILK INPP5D IQGAP1 IQGAP2 IRAK1 IRAK4 IRF1 IRF5 IRF7 IRF8 ISG20 ITGA4 ITGA5 ITGAL ITGAM ITGAX ITGB1 ITGB2 ITGB3 ITGB7 ITK ITPKC ITPRIP ITPRIPL1 ITPRIPL2 JAK3 JAML KCNE3 KCNJ5 KCNK13 KCNK6 KCNMB1 KCNQ1 KDELR1 KDELR2 KDELR3 KIAA0040 KLHDC7B KLHL6 KLRB1 KMO KRTCAP2 KTI12 KYNU LACTB LAIR1 LAMC1 LAMP3 LAMTOR2 LAMTOR5 LAP3 LAPTM4A LAPTM5 LAT2 LCK LCP1 LCP2 LGALS1 LGALS3 LGALS3BP LGALS9 LGMN LHFPL2 LIF LILRA1 LILRA2 LILRA3 LILRA5 LILRA6 LILRB1 LILRB2 LILRB3 LILRB4 LITAF LMAN2 LOX LOXL2 LOXL3 LPAR5 LPAR6 LPCAT3 LPXN LRG1 LRMDA LRR1 LRRC15 LRRC25 LRRC42 LRRN4CL LSM10 LSP1 LST1 LTB LTBP2 LTBR LTF LUM LXN LY75 LY86 LY9 LY96 LYL1 LYN LYPLA1 LYZ M6PR MACC1 MAFB MAGOH MAGT1 MAN2B1 MANBA MANF MAP2K3 MAP3K14 MAP3K7CL MAP3K8 MAP4K1 MAPKAPK2 MAPKAPK3 MBD2 MBD4 MBOAT1 MCEMP1 MCUB MED18 MED8 MFNG MFSD1 MGAT1 MGAT2 MGME1 MGP MGST2 MICB MILR1 MKNK1 MLKL MLX MMP14 MMP7 MMP9 MNDA MOB1A MOB3C MPV17 MPZL2 MR1 MRC2 MREG MRPL13 MRPL36 MS4A14 MS4A4A MS4A6A MS4A7 MSN MSR1 MTFR1 MTHFS MTMR11 MTMR14 MUC1 MVP MX2 MXRA8 MYBPH MYCBP MYD88 MYDGF MYL12A MYL6 MYO1C MYO1F MYO1G MYO7A MYOF NAA20 NAALADL1 NABP1 NAGA NAGK NAIP NAMPT NAT1 NCF1 NCF2 NCF4 NCKAP1L NECAP2 NECTIN2 NEK6 NEMP2 NFAM1 NFE2L3 NFIL3 NFKB1 NFKB2 NFKBIZ NIBAN1 NINJ1 NKG7 NLRC4 NLRC5 NLRP12 NMI NNMT NOD1 NOD2 NOP10 NOX4 NPC2 NPL NRM NRP1 NTAN1 NUAK2 NUBP1 NUCB1 NUP37 NUP54 NXF3 NXT1 OAS1 OAS2 OASL OLFML2B OLFML3 OR51E1 ORMDL2 OSCAR OSM OSMR OST4 OSTC OSTF1 OVCA2 P2RX4 P2RY10 P2RY6 P2RY8 P3H1 P3H2 P4HA3 P4HB PAFAH2 PALLD PARP12 PARP14 PARP15 PARP9 PARVG PCED1B PCK2 PCNA PCOLCE PDCD1 PDCD1LG2 PDE6G PDIA4 PDIA5 PDIA6 PDLIM1 PDLIM7 PDPN PEAK3 PECAM1 PFN1 PGAP6 PGM2 PHC2 PHETA2 PHYKPL PI3 PI4K2B PIGC PIGT PIK3AP1 PIK3CG PIK3R5 PIK3R6 PILRA PIM1 PLA2G15 PLA2G2A PLA2G4A PLAAT4 PLAC8 PLAU PLAUR PLB1 PLBD1 PLCB2 PLCG2 PLEK PLEK2 PLEKHA4 PLEKHO2 PLEKHS1 PLIN2 PLIN3 PLK3 PLOD1 PLOD2 PLOD3 PLP2 PLSCR1 PLSCR3 PLTP PLVAP PLXDC2 PLXND1 PMFBP1 PMM2 POLD4 PPARG PPIB PPM1M PPP1CA PPP1R18 PPP1R3B PPP4C PPT1 PRAM1 PRDM1 PRDX4 PRF1 PRICKLE3 PROCR PROS1 PRR13 PRSS23 PRXL2C PSMA2 PSMA3 PSMA5 PSMA7 PSMB10 PSMB8 PSMB9 PSMC2 PSMC4 PSMD9 PSME1 PSME2 PSTPIP2 PTAFR PTCRA PTGER2 PTGER4 PTGIR PTGS1 PTPN12 PTPN18 PTPN2 PTPN22 PTPN6 PTPN7 PTPRC PTX3 PXN PYCARD PYGL PYHIN1 RAB13 RAB20 RAB27A RAB32 RAB38 RAB42 RAB43 RAB5IF RAB8A RAC2 RAD51B RAP1A RAP1B RAP2B RARS1 RASAL3 RASGRP4 RASSF1 RBM47 RBMS1 RCAN1 RCN3 RCSD1 RDH10 REEP4 RELB RELL1 RER1 REXO2 RFC2 RGS1 RGS10 RGS18 RGS19 RHBDF2 RHOA RHOC RHOG RHOH RHOQ RILPL2 RIN3 RIPK1 RIPK3 RIT1 RNASE2 RNASE3 RNASE4 RNASE6 RNASET2 RNF130 RNF135 RNF144B RNF149 RNF181 RNF19B RNF7 RNFT1 RNPEP RNPEPL1 RP2 RPA3 RPF1 RPN1 RPN2 RPS6KA1 RRAS RTP4 RUBCNL RUNX1 RUNX2 RUNX3 S100A10 S100A11 S100A2 S100A3 S100A4 S100A6 S100A8 S100A9 S100Z S1PR3 SAA1 SAA2 SAMD9 SAMD9L SAMSN1 SASH3 SAT1 SCAMP2 SCIMP SCIN SCPEP1 SDCBP SDF2L1 SDF4 SEC11A SEC24D SEC61A1 SEC61B SECTM1 SELENON SERF2 SERINC2 SERPINA1 SERPINA3 SERPINA5 SERPINB1 SERPINB6 SERPINB8 SERPINE1 SERPINF2 SERPING1 SERPINH1 SERTAD1 SERTAD3 SFRP4 SFT2D2 SH2B3 SH2D1A SH2D2A SH3BGRL3 SH3GLB1 SH3TC1 SHC1 SHISA5 SHISAL2A SHKBP1 SHMT1 SIGLEC1 SIGLEC10 SIGLEC11 SIGLEC14 SIGLEC5 SIGLEC7 SIGLEC9 SIL1 SIPA1 SIRPB2 SIRPG SIT1 SLA SLA2 SLAMF1 SLAMF6 SLAMF7 SLAMF8 SLAMF9 SLC10A3 SLC11A1 SLC15A3 SLC15A4 SLC16A3 SLC16A5 SLC17A9 SLC1A5 SLC25A19 SLC25A24 SLC25A39 SLC26A2 SLC2A5 SLC2A9 SLC30A7 SLC35A2 SLC35A4 SLC35D2 SLC35F6 SLC37A2 SLC38A6 SLC39A1 SLC40A1 SLC43A3 SLC47A2 SLC49A3 SLC50A1 SLC66A3 SLC67A1 SLC7A7 SLC8B1 SLCO2B1 SLFN12 SLPI SMAGP SMCO4 SMIM3 SNAP23 SNAPIN SNRNP40 SNX17 SOAT1 SOCS1 SOCS3 SOD2 SOWAHD SP100 SP110 SP140 SP140L SPATS2L SPG21 SPI1 SPINT1 SPN SPOCD1 SPP1 SPPL2A SQOR SRA1 SRGN SRPRA SRPX2 SRSF9 SSR3 ST14 ST8SIA4 STAB1 STAC3 STAT3 STAT5A STC1 STEAP3 STING1 STK10 STK3 STK40 STT3A STX11 STXBP2 SUMF1 SURF4 SUSD2 SWAP70 SYDE1 SYK SYNGR2 SYTL3 SZRD1 TAF10 TAF12 TAGLN2 TAP1 TASL TAX1BP3 TBC1D10C TBX19 TBXAS1 TCAF2 TCF7 TCIM TCIRG1 TCTN1 TEAD2 TEAD4 TEC TENT5A TES TFEC TGFB1 TGFB1I1 TGFBI TGFBR1 TGFBR2 TGIF1 THBD THEMIS2 TIFA TIFAB TIMP1 TIPE2 TLR1 TLR2 TLR3 TLR5 TLR6 TLR7 TLR8 TM9SF1 TMBIM1 TMBIM4 TMC8 TMCO4 TMED10 TMED2 TMED5 TMED9 TMEM102 TMEM106A TMEM107 TMEM109 TMEM138 TMEM140 TMEM147 TMEM150A TMEM150B TMEM154 TMEM165 TMEM176A TMEM176B TMEM179B TMEM214 TMEM217 TMEM218 TMEM230 TMEM234 TMEM255B TMEM258 TMEM37 TMEM43 TMEM50A TMEM51 TMEM52B TMEM59 TMEM60 TMEM71 TMSB10 TMT1B TNC TNFAIP2 TNFAIP3 TNFAIP8 TNFRSF10C TNFRSF11B TNFRSF12A TNFRSF14 TNFRSF1A TNFRSF1B TNFSF13 TNFSF13B TNFSF14 TNFSF8 TNIP1 TNNI2 TOR1B TOR3A TOR4A TP53I13 TPD52L2 TPK1 TPM3 TPM4 TPRG1 TPST1 TRADD TRAF3IP3 TRAM1 TRAPPC3 TRAT1 TREM1 TREM2 TREML1 TREML2 TRIM21 TRIM22 TRIM34 TRIM38 TRIM5 TRIM6 TRIP10 TRIP6 TRNAU1AP TRPM8 TRPV2 TRPV4 TSPAN4 TSPO TTC38 TTC7A TUBA1C TUBB6 TWF2 TXNDC12 TXNDC17 TXNDC5 TYMP TYROBP UBA7 UBASH3A UBD UBE2A UBE2F UBE2L6 UCP2 UNC93B1 UPP1 VAMP3 VAMP5 VAMP8 VASP VAT1 VAV1 VDR VENTX VIM VKORC1 VMO1 VMP1 VNN1 VNN2 VSIG4 WARS1 WAS WDFY4 WDR1 WDR77 WIPI1 WTAP XBP1 XCL2 YBX3 YIPF1 ZBTB42 ZC3H12A ZC3H12D ZCCHC9 ZDHHC12 ZFP36L2 ZNF217 ZNF394 ZNF552 ZNF600 ZNF691 ZNF90 ZNRF2 ZYX

Column: Table2.xlsx-Supplementary_table_2-Unnamed_0
Genes (636): ABI3 ACP3 ACP5 ACSL1 ACTA2 ADA2 ADAMDEC1 ADAP2 ADGRE1 ADGRE2 ADORA3 ADPGK AGTRAP AIF1 AK2 ALDH3B1 ALOX5 ALOX5AP ALPK1 AMPD3 ANG ANXA1 ANXA2 AOAH AP1B1 APBB1IP APOBEC3C APOBEC3G APOBEC3H APOBR APOC2 APOL3 ARHGAP15 ARHGAP18 ARHGAP25 ARHGAP30 ARHGAP9 ARHGDIB ARL11 ARPC1B ARPC2 ARPC3 ARPC5 ARRB2 ASCL2 ATP6V0E1 ATP8B4 B2M B4GALT1 BACE2 BAK1 BATF BCL2A1 BCL3 BIN2 BIRC3 BLVRB BST1 BTK C19orf38 C1QA C1QB C1QC C1R C1S C1orf162 C2 C3AR1 C5AR1 CACNA2D4 CALHM2 CALHM6 CAPG CAPZB CARD11 CARD16 CASP1 CASP4 CASP5 CAST CAVIN1 CC2D1B CCL2 CCL5 CCL8 CCR1 CCR2 CCR5 CCRL2 CD14 CD163 CD164 CD180 CD1D CD2 CD200R1 CD28 CD300A CD300C CD300LF CD33 CD37 CD3E CD4 CD40 CD48 CD52 CD53 CD55 CD68 CD74 CD80 CD84 CD86 CD96 CDCP1 CEBPA CEBPB CEBPD CFLAR CHCHD7 CHST13 CISH CLCF1 CLDN7 CLEC10A CLEC2B CLEC4A CLEC5A CLEC7A CLIC1 CMKLR1 CMTM7 COLGALT1 COXFA4L3 CP CPPED1 CPQ CPVL CR1 CREG1 CSF1R CSF2RB CSF3R CST7 CSTA CSTB CTBS CTSA CTSB CTSC CTSD CTSL CTSS CTSZ CXCL16 CXCR4 CXCR6 CYB561D2 CYBB CYP19A1 CYP27A1 CYTH4 CYTIP DAB2 DAPP1 DEF6 DENND1C DENND2D DEPP1 DHRS3 DNAJC5B DNASE2 DOCK2 DOCK8 DOK1 DOK2 DOK3 DRAM1 DRAM2 DSC2 DSE EBI3 EDEM2 EMB EMILIN2 ENG EPSTI1 ERO1A EVI2B FAM114A1 FAM20A FAM78A FAS FBP1 FBXO32 FCER1G FCGBP FCGR1A FCGR2A FCGR2B FCGR3A FCGRT FERMT3 FES FGL2 FGR FMNL1 FOLR2 FPR1 FPR3 FTH1 FTL FUCA1 FUCA2 G6PD GAB3 GAL3ST4 GALM GAPT GBGT1 GBP2 GIMAP1 GIMAP2 GIMAP4 GIMAP5 GLA GLB1 GLIPR1 GLMP GLRX GM2A GNA15 GNG10 GPNMB GPR132 GPR141 GPR160 GPR65 GPR82 GPR84 GPRIN3 GPSM3 GPX1 GRN GSDMA GSN GSTK1 GYPC GZMA HACD4 HAMP HAVCR2 HBEGF HCK HCLS1 HEBP1 HEXA HEXB HK2 HK3 HLA-DMA HLA-DMB HLA-DOA HLA-DPA1 HLA-DPB1 HLA-DRA HLA-E HLA-F HMOX1 HPGDS HPSE HSD3B7 HSPA5 HTATIP2 IBSP ICAM1 ICOSLG IER3 IFI16 IFI30 IFITM2 IFITM3 IFNGR2 IGSF6 IKBIP IKBKE IKZF1 IL10 IL10RA IL10RB IL12RB1 IL13RA1 IL15 IL15RA IL16 IL17RA IL18 IL1R1 IL1RN IL21R IL2RA IL2RG IL4I1 IL4R IRF1 IRF5 ISG20 ITGA5 ITGAM ITGB2 ITGB5 ITPKC JAK3 JAML KCNJ5 KCNQ1 KLHDC7B KLHL6 KLRB1 KMO KYNU LACTB LAIR1 LAP3 LAPTM5 LAT2 LCP1 LCP2 LDHA LGALS1 LGALS3 LGALS3BP LGALS9 LGMN LHFPL2 LILRA1 LILRA2 LILRA6 LILRB1 LILRB2 LILRB3 LILRB4 LIPA LITAF LPAR5 LPAR6 LPXN LRMDA LRRC25 LTBR LURAP1L LY86 LY96 LYN LYZ M6PR MAFB MAFF MANBA MAP3K8 MAPK13 MAPKAPK2 MBOAT1 MCUB MED8 METRNL MFSD1 MFSD12 MGAT1 MGAT4A MGST1 MGST2 MLKL MMAA MNDA MOB3C MPEG1 MPP1 MS4A4A MS4A4E MS4A6A MS4A7 MSR1 MVP MX2 MYL12A MYL9 MYO1E MYO1F MYO1G NABP1 NAGA NCF1 NCF2 NCF4 NCKAP1L NECAP2 NFAM1 NINJ1 NLRC4 NLRP3 NMI NPC2 NPL NTAN1 OLFML3 ORMDL2 OSCAR OSM OSTF1 OTOA P2RX4 P2RY6 P2RY8 PARP15 PARVG PCED1B PCK2 PDCD1LG2 PDE6G PDIA3 PFN1 PIGT PIK3AP1 PIK3CD PIK3R5 PIK3R6 PILRA PIM1 PIM3 PLA2G15 PLAU PLAUR PLB1 PLBD1 PLCB2 PLEK PLEK2 PLEKHO2 PLIN2 PLIN3 PLK3 PLSCR1 PLTP PLXDC2 POLD4 PPARG PPM1M PPP1R15A PPP1R18 PROCR PRR13 PRSS23 PSAP PSD4 PSMB9 PTAFR PTGS1 PTPN2 PTPN22 PTPN6 PTPRC PYCARD PYGL RAB20 RAB27A RAB32 RAB38 RAB42 RAC2 RAP2B RASGRP4 RASSF1 RCSD1 REEP4 RELB RELT REXO2 RGS1 RGS10 RGS19 RHBDF2 RHOG RILPL2 RIN3 RIPK3 RNASE2 RNASE6 RNASET2 RNF130 RNF144B RNF149 RPS6KA1 RRAS RTP4 S100A10 S100A11 S100A4 S100Z SAMSN1 SASH3 SAT1 SCIMP SCIN SCPEP1 SERPINA1 SERPINB1 SERPINB8 SERPINE1 SERPINF1 SERPING1 SERTAD3 SH3BGRL3 SIGLEC10 SIGLEC16 SIGLEC7 SIGLEC9 SIRPB1 SIRPB2 SIT1 SLA SLAMF1 SLAMF6 SLAMF7 SLAMF8 SLC10A3 SLC11A1 SLC15A3 SLC16A3 SLC17A9 SLC25A19 SLC2A5 SLC2A9 SLC35D2 SLC43A3 SLC66A3 SLC7A7 SLCO2B1 SMCO4 SMPDL3A SNX20 SNX24 SNX9 SOCS3 SOD2 SP100 SP110 SP140 SPI1 SPP1 SPPL2A SQOR SQSTM1 SRGN SSR3 ST14 ST8SIA4 STING1 STK10 STK40 STN1 STX11 SULT1C2 SUMF1 SUSD1 SYK SYNGR2 SYTL3 TAGLN TAGLN2 TASL TBC1D2B TBX19 TBXAS1 TFEC TGFB1 THBD THEMIS2 TICAM2 TIMD4 TIPE2 TLR1 TLR2 TLR7 TLR8 TMBIM1 TMC8 TMED9 TMEM106A TMEM109 TMEM140 TMEM150B TMEM176A TMEM176B TMEM35B TMEM37 TMEM50A TMEM51 TMEM59 TMEM86A TMSB4X TNFAIP8 TNFRSF10D TNFRSF11A TNFRSF14 TNFRSF1A TNFRSF1B TNFSF13 TNFSF8 TOR4A TRADD TRAF3IP3 TREM1 TREM2 TRIM21 TRIM38 TYROBP UAP1 UCP2 UNC93B1 UTS2 VAMP3 VAMP8 VASP VAV1 VENTX VKORC1 VNN1 VSIG4 WAS WDFY4 WIPI1 YIPF1 ZDHHC12 ZNF585A
